Paper: PMC10760974
Gene lists read by software from the paper's tables and supplementary files (Rummagene). Names were converted to human gene symbols, whatever the organism studied; row order is not kept.

Column: jci-134-157165-s021.xlsx-Supplementary_Table_5-Unnamed_1
Caption: Supplemental table 5
Genes (559): HOXC8, PLAG1, NFIL3, HOXD13, NFATC2, PKNOX2, MLXIPL, SPDEF, DPRX, ESRRA, ELK1, ONECUT1, NR5A1, SIX2, E2F8, ZBTB7A, MAX, ISL2, HEY1, EBF3, ASCL1, OSR2, ZFP42, ZNF652, PDX1, IRF4, ZBTB7C, PROP1, FOXO6, LMX1A, NR2C2, NFAT5, MEF2D, BCL6B, DLX6, PBX2, FOXC1, BACH2, ELF2, MEIS1, FOXO4, E2F3, HMBOX1, TBX5, DMRTC2, EGR2, IKZF1, NKX6-2, KLF6, IRF3, NFE2L1, ZNF140, KLF11, NFIC, SNAI3, TEAD4, FOXE1, XBP1, E2F2, RFX3, HAND2, HOXA2, MAFG, FOXA3, BARX1, SOX13, OTX2, ESRRB, RAX2, DUXA, HOXC4, FOXK1, IRF8, MAF, PBX3, SRY, HOXB3, ZBTB32, FOXA1, SPIB, USF1, ZNF24, HOXB9, NFATC3, VAX2, BSX, FOXC2, MNX1, NR1H4, RELB, NKX2-8, GSX1, MITF, TBXT, GCM1, ALX3, MYF6, EOMES, HOXD9, ZSCAN4, EN1, EBF1, HESX1, POU6F2, MEF2A, ISX, ESX1, HSF4, HOXA4, MYBL2, POU6F1, SREBF2, CREM, HOXB6, ZNF135, PPARG, TBX18, CDX4, GATA2, BHLHE41, SOHLH2, NR2F2, RXRB, MYCN, CUX2, FOXL1, JUNB, ELK4, ETS2, SOX10, PAX3, POU3F4, BATF, MAFF, HOXC11, ZNF449, EGR1, ZNF740, NFIA, SOX9, BARHL1, SOX15, NR4A1, CEBPD, FOXK2, PRDM1, HOXA5, ELF5, ETV5, ESR1, THAP1, ETS1, CREB3, ZNF682, ERG, IRF6, CTCF, ETV2, ZBTB14, STAT3, HOXC12, FOSL1, IRF2, EN2, ONECUT2, TGIF2LX, HOXA9, GATA1, ELF3, GATA5, SOX18, HES7, KLF4, MSX2, ZIC1, E2F4, PHOX2B, HOXD3, IRF7, POU5F1B, KLF5, SOX8, RFX7, NEUROG2, GLI3, CDX1, TCF7L2, ZBTB12, TFAP4, JUND, RUNX2, SP2, FERD3L, BARHL2, POU4F1, GLIS3, TFAP2E, PAX4, OVOL1, NR3C1, NR2F1, TCF7, FOXO3, POU3F1, ATF4, PPARD, ETV1, PAX6, OLIG3, ZNF136, MYOG, ATF2, MZF1, BHLHE22, ZNF384, NKX6-3, HSF1, GSC2, DMRT3, NEUROG1, MSGN1, HIF1A, TBX3, PRDM4, VAX1, SOX4, HES2, FOS, MEF2C, CENPB, FOXD1, LMX1B, SOX21, THRB, HNF4A, UNCX, SP3, MSC, TCF3, LHX1, HLF, RFX5, KLF14, TEAD3, MSANTD3, PHOX2A, NFYA, GABPA, PAX9, MEF2B, TFEC, TFAP2A, OVOL2, NFIX, NRF1, ELF1, KLF16, RHOXF1, PLAGL2, RBPJ, ZKSCAN5, ZBTB6, RUNX3, NFIB, PAX5, ERF, ARNT2, EGR4, ZKSCAN1, E2F6, ZNF460, POU5F1, HOXC9, RFX2, LHX5, MSX1, OSR1, HOXB13, NR4A2, GRHL1, NRL, OTX1, ZNF684, BHLHE40, NFATC1, CREB3L1, VDR, HOXB8, HNF4G, HOXB2, TFDP1, ZFP57, FOXH1, LEF1, TP53, CREB1, HOXC10, KLF15, KLF13, TLX2, SP8, SP9, BARX2, MYC, ATF7, TGIF1, SP4, TFAP2B, SIX1, RORB, ZIC3, GBX2, TEAD2, GLI2, MYB, BACH1, NR3C2, TWIST1, PROX1, TFE3, RUNX1, ZNF274, SMAD3, HES6, HOXA7, NR2C1, ZNF410, TCF4, ETV4, ZNF263, ZNF148, TBX21, TBX15, IRF5, CREB3L4, MAZ, RORC, NR1D2, FOXB1, HEY2, KLF17, KLF3, ATF6, SOX14, FOXD2, HSF2, SOX2, HOXD10, EVX1, STAT1, SP1, CEBPA, TBX4, PBX1, JUN, REST, HOXA1, SNAI1, ZNF282, TP73, CUX1, TCFL5, ZNF528, HOXA6, OLIG1, ZEB1, PRRX2, LHX9, E2F7, RFX4, EGR3, FOXA2, DUX4, NFKB1, ZIC4, TBP, TBX19, NFE2, HOXD4, HES1, POU3F3, PAX1, FOXF2, HOXD11, EMX1, SCRT1, ZBTB33, FOXN3, NOTO, FOXP3, TGIF2, MEOX2, NKX2-3, GLIS2, SREBF1, ZNF341, USF2, MGA, HOXB5, ZIC5, ETV3, SMAD5, ZNF354C, MAFK, HOXB4, GRHL2, CLOCK, SCRT2, NKX2-2, GSC, POU4F3, GFI1, TBX2, TBX1, POU1F1, DBP, PRRX1, ZNF317, TCF7L1, HOXB7, POU2F1, TBX6, POU4F2, IRF1, RORA, FOXP1, TBX20, E2F1, GLIS1, SPI1, HLTF, KLF10, HOXA13, ONECUT3, NEUROD1, PAX7, HINFP, TBR1, ZBED1, VSX2, YY1, KLF9, MAFA, ZSCAN29, ETV6, HOXC13, ZNF75D, TEF, OLIG2, SOX12, RAX, CDX2, REL, RXRG, FEV, CEBPG, MLX, MNT, ZBTB26, DLX5, NR1I3, ARGFX, BATF3, POU2F3, LBX1, RELA, KLF2, CEBPE, HES5, ZNF16, FOXG1, FIGLA, HNF1A, LHX2, POU2F2, GBX1, DRGX, RREB1, ESR2, LIN54, TGIF2LY, FLI1, GATA6, BCL6, SNAI2, TEAD1, EMX2, TFAP2C, NFYB, FOSL2, ZBTB7B, ELF4, HOXA10, SHOX, NFYC, TP63, ELK3, PITX2, MYBL1, MXI1, POU3F2, PITX1, MYF5, CTCFL, ZNF143, MTF1, GSX2, FOXP2, CEBPB, ATF3, NFKB2, HNF1B, HOXD12, ZBTB18, TFCP2, NR1D1, ZNF382, MEIS2, MEIS3, RFX1, HOXD8, HIC2, NEUROD2, THAP11, NKX6-1, SRF, BHLHE23, NHLH1, INSM1, VSX1, SPIC, LHX6, NR1I2, TFEB, VEZF1, NHLH2, PKNOX1, MEOX1, GCM2, IRF9, DMRTA2, NR6A1, YY2, EHF, PITX3, GATA3, EVX2, LBX2, JDP2, RARA, GATA4, MIXL1, FOXI1, VENTX, ATOH7, GMEB2, NFATC4, NKX2-5, MYOD1
